Paper: PMC12035765
Gene lists read by software from the paper's tables and supplementary files (Rummagene). Names were converted to human gene symbols, whatever the organism studied; row order is not kept.

Column: CAM4-14-e70920-s001.docx-0-Protein_ID
Genes (45): VEGFA, TNFSF12, OLR1, CCL11, CSF1, CCL19, TNF, FLT3LG, CXCL8, HGF, IL4, TGFA, IL2, IL13, CCL13, CCL8, CXCL10, IL17F, IL17C, TNFSF10, CSF3, IL7, LTA, CXCL12, IL1B, CCL3, CXCL11, CXCL9, TSLP, IL17A, OSM, MMP1, IFNG, IL10, IL27, IL15, IL18, CSF2, CCL2, EGF, MMP12, IL33, CCL4, IL6, CCL7
